Paper: PMC10244438
Source: Rummagene, which extracts columns of genes from supplementary tables. Genes are given as human symbols even where the study used another organism, and not in the table's order.

Column: 41413_2023_267_MOESM9_ESM.xlsx-Sheet1-Supplementary_Table_5_SEs_of_the_venn_plot; 41413_2023_267_MOESM16_ESM.xlsx-hBMMSC_H3K27ac_NC-Unnamed_5
Caption: sequencing (ChIP-seq) data for the identification of different SE markers (including H3K27ac, BRD4 and MED**1**)  Supplementary Table 1
Genes (1605): ABCA13 ABCA4 ABCC1 ABCC2 ABHD10 ABHD2 ABL1 ABL2 ABTB1 ACCSL ACIN1 ACKR4 ACTA2 ACTB ACTBL2 ACTG1 ACTL7B ACTL8 ACTN1 ACTN4 ACVR1 ADAM12 ADAM19 ADAM28 ADAM9 ADAMTS2 ADAMTS3 ADAMTS6 ADAMTSL1 ADAMTSL4 ADD1 ADD3 ADGRA2 ADGRD1 ADGRL2 ADGRL4 ADH1C ADM ADRA1B ADTRP AEBP1 AFF3 AGER AHCYL1 AHDC1 AHNAK AJUBA AKAP6 AKNAD1 AKR1B1 AKR1C1 AKR1E2 ALCAM ALDH1A1 ALDH1B1 ALDH3B1 ALDH4A1 ALDOA ALPL ALS2 ALX3 AMIGO2 AMN1 AMOTL1 AMPD3 ANGPT1 ANGPT2 ANK2 ANK3 ANKFN1 ANKH ANKRD13A ANKRD28 ANKRD30A ANKRD30B ANKRD35 ANO10 ANO6 ANPEP ANTXR2 ANXA1 ANXA2 ANXA3 AOX1 AP2M1 AP4E1 APBB2 APBB3 APCS APH1B APOA1 APOLD1 APPL2 AQP9 ARB2A ARF6 ARHGAP1 ARHGAP17 ARHGAP18 ARHGAP22 ARHGAP23 ARHGAP24 ARHGAP29 ARHGAP31 ARHGAP35 ARHGEF10L ARHGEF12 ARHGEF2 ARHGEF28 ARID5B ARL4D ARL6IP5 ARMC5 ARMC9 ARMH3 ARPC5 ARRDC3 ARSJ ASAP2 ASAP3 ASB1 ASB7 ASCC1 ASPH ASPM ASPN ASTN2 ASXL1 ATN1 ATOH8 ATOX1 ATP10D ATP2A2 ATP2B4 ATP5MGL ATP6V1G3 ATP8B1 ATP8B4 ATRAID ATXN1 ATXN10 ATXN2 AVEN AXL B4GALT5 BAG2 BAG3 BAG6 BAHCC1 BASP1 BBC3 BBS12 BCAR1 BCAR3 BCL10 BCL2L1 BCL3 BCL6 BDKRB1 BDNF BEX3 BFSP1 BGN BICC1 BLID BLK BMF BMP1 BMPER BORCS6 BPGM BRD2 BRD4 BRI3 BST1 BTBD19 BTD C10orf105 C11orf68 C11orf91 C12orf57 C12orf75 C19orf53 C1GALT1 C1GALT1C1 C1R C1orf105 C1orf198 C2CD2 C4orf51 C6 C6orf47 C7 C8orf58 CA12 CAB39 CALCOCO2 CALD1 CALM2 CALU CAMK2D CAPG CAPN2 CAPNS1 CAPZA2 CAPZB CARMIL1 CASS4 CAV1 CAV2 CAVIN1 CAVIN3 CBR4 CBX5 CCBE1 CCDC190 CCDC71L CCDC80 CCDC93 CCDC97 CCDC9B CCL2 CCL8 CCN1 CCN2 CCN4 CCN5 CCN6 CCNI CCNL1 CCR7 CD109 CD180 CD248 CD28 CD36 CD59 CD63 CD82 CD9 CDC14B CDC25B CDC42EP1 CDC42EP2 CDC42EP3 CDC42EP4 CDC42SE1 CDC50B CDCP1 CDH11 CDH2 CDH5 CDK17 CDK5RAP2 CDK6 CDKN2B CDKN2C CDKN3 CDV3 CEBPD CELF1 CELF2 CEMIP2 CEP295NL CEP63 CFAP69 CFLAR CHAC1 CHD9 CHI3L1 CHIC2 CHN1 CHN2 CHST3 CHSY1 CIC CILK1 CIRBP CITED2 CITED4 CLCF1 CLEC3B CLIC1 CLIC4 CLIP4 CLMP CMSS1 CNIH3 CNN2 CNOT12 CNST COA1 COL11A1 COL12A1 COL14A1 COL16A1 COL1A1 COL21A1 COL5A1 COL5A2 COL6A2 COL6A3 COL7A1 COL8A1 COMT COPRS COPS8 CORIN CORO1C CORO2B CORO6 COX6C CPA4 CPEB2 CREB1 CREB3L1 CREB3L2 CREB3L4 CRIM1 CRIP1 CRIPT CRISPLD2 CRYBA1 CRYBG1 CSF1 CSNK1A1 CSNK1A1L CSNK1E CSPG4 CSRNP1 CSRP1 CTAGE1 CTDSP2 CTHRC1 CTIF CTLA4 CTPS1 CTSB CTSD CTSL CTSO CTTNBP2NL CUBN CUEDC1 CUL4A CUL4B CWH43 CXCL1 CXCL2 CXXC5 CYB561 CYB5R3 CYBRD1 CYGB CYP1B1 CYP24A1 CYTH3 DAAM2 DAB2 DAOA DAPK1 DAW1 DBN1 DBX1 DCAF5 DCBLD1 DCBLD2 DCLK2 DCLK3 DCN DDAH1 DDIT4 DDR2 DDX10 DDX47 DDX60L DEFB115 DENND2B DEPP1 DGKI DHRS3 DHRS7B DIPK1A DIPK2B DIXDC1 DKK1 DKK3 DLC1 DLD DLG1 DLGAP4 DLX1 DMPK DMWD DNAJB1 DNAJB12 DNAJC13 DNMBP DOCK10 DOCK5 DOK1 DPP9 DPYD DPYSL2 DRAM1 DRC10 DRC8 DROSHA DSE DST DSTN DTWD1 DUSP1 DUSP10 DUSP14 DUSP23 DUSP5 DUSP6 DUSP7 DUT DVL2 DYNC1H1 DYRK1A EBF1 EBF3 EDIL3 EEA1 EED EEF1A1 EEIG1 EFEMP1 EFHC1 EFR3A EGFL6 EGFR EHBP1 EHD2 EHF EID3 EIF3F EIF4A1 ELL2 ELN ELP2 ELP5 EMB EML4 EMP1 ENAH ENG ENO3 ENPP2 ENSA ENTPD7 EPAS1 EPDR1 EPG5 EPHA2 EPS8 EPS8L3 EPSTI1 ERCC1 ERCC6 ERGIC1 ERRFI1 ESYT2 ETAA1 ETS1 ETV1 ETV6 EVA1A EVA1B EVC EXOSC9 EXT1 EYA2 F2RL1 FAAP20 FABP6 FADS2 FAM124B FAM156B FAM167A FAM171A1 FAM180A FAM193B FAM20A FAM20B FAM227B FAM3C FAM50B FAM89B FAM9C FAP FAS FBLN1 FBLN2 FBN1 FBXL14 FBXO32 FEM1B FEM1C FERMT2 FEZ2 FEZF2 FGD4 FGF2 FGF20 FGF5 FGF7 FHDC1 FHIP2A FHL1 FHL2 FHL3 FIBIN FIBP FILIP1L FKBP5 FLNB FLRT2 FMN2 FMO1 FN1 FNDC3B FOS FOSL1 FOXC1 FOXL1 FOXO3 FOXP1 FOXS1 FRMD4A FRMD5 FRMD6 FST FSTL1 FTH1 FTO FZD2 FZD4 FZD6 G6PC3 GABARAP GABRB1 GADD45A GADD45B GALK2 GALNT10 GALNT15 GALNT2 GALNT5 GANC GARRE1 GAS1 GAS6 GATA2 GBA3 GBE1 GCLC GDF15 GDF6 GDNF GEM GHSR GIPC2 GJA1 GK5 GLDC GLI2 GLIS2 GLIS3 GLRX GLS GMPR2 GNA14 GNAI1 GNAI2 GOLGA6A GPAM GPC6 GPM6A GPR176 GPR21 GPRC5A GPX1 GPX4 GRAMD2B GREM1 GREM2 GRIA1 GRK5 GSE1 GSG1 GSK3B GSN GTF2H5 GTF2I GTF2IRD1 H2AC4 H2BC14 H2BC3 H4C11 H4C5 HAAO HABP2 HABP4 HAPLN1 HAPLN3 HAPSTR1 HAS2 HDAC7 HDAC9 HDDC2 HDGF HECW2 HEG1 HEMK2 HERC4 HEXB HEXIM1 HHIPL2 HIC1 HIF1A HINT3 HIP1 HIPK2 HK1 HK2 HMGA1 HMGXB3 HMHB1 HNMT HOXA10 HOXA11 HOXA2 HOXA5 HOXA9 HOXB3 HOXC9 HPS5 HRCT1 HRH1 HS3ST2 HS3ST3A1 HSF2 HSPA1A HSPA1L HSPA8 HSPB1 HSPB3 HSPG2 HTR1D HTR2B HTRA1 HYCC1 ID1 ID3 IER2 IER3 IER5 IER5L IFFO1 IFI16 IFI44 IFIT2 IFIT3 IFITM1 IFITM3 IFNGR1 IFNGR2 IGF2BP1 IGFBP3 IGFBP4 IGFBP5 IL12A IL15 IL17B IL1R1 IL22 IL26 IL6 IMPA2 INHBA INO80C INPP4B INSIG2 INTU IPO5 IRAG1 IRAK2 IRF1 IRF2BP2 IRF2BPL IRS1 IRS2 IRX5 ITGA1 ITGA11 ITGA2 ITGA3 ITGA5 ITGB1 ITGB3 ITGB5 ITGB6 ITGBL1 ITPKC ITPR3 JAGN1 JMJD1C JMJD6 JPH2 JRK JUN JUNB KANK1 KAZALD1 KAZN KCMF1 KCNE4 KCNJ15 KCNJ6 KCNK2 KCNMA1 KCNN4 KCNS2 KCTD10 KCTD20 KCTD4 KDM6B KHNYN KIAA1217 KICS2 KIF13A KIF3C KIRREL1 KIRREL3 KLC1 KLF13 KLF4 KLF6 KLF7 KLF9 KLHL38 KLRK1 KRR1 KRT14 KRT23 KRT39 KRT5 KRT7 KRT8 KRT80 KRTAP1-1 KRTAP2-1 KRTAP2-2 KRTAP2-3 KRTAP4-9 KYAT1 LACTB LAMA2 LAMA3 LAMB1 LAMC1 LAMC2 LAPTM4A LASP1 LATS2 LAYN LBH LDAH LDB1 LDHA LEPR LEPROT LETM2 LGALS1 LGALS3 LHFPL2 LHFPL7 LIMA1 LIMS1 LIMS2 LIMS3 LIPA LIX1L LMCD1 LMNA LMO7 LMOD1 LOC102723475 LOC114841035 LOX LPAR1 LPIN2 LPIN3 LPP LPXN LRIG3 LRMDA LRP1 LRP12 LRP2BP LRRC49 LRRFIP1 LRRFIP2 LSM1 LSP1 LTBP1 LTBP2 LTBR LUM LURAP1L LUZP2 LYPLAL1 LYRM1 LYST LYVE1 LZTS2 MAB21L1 MACF1 MACROH2A1 MAGI1 MALL MAMDC2 MAN1C1 MAP1B MAP3K14 MAP3K20 MAP3K8 MAP4K3 MAPKAPK2 MARCKS MARVELD1 MAT2A MAZ MB MB21D2 MBNL1 MBNL2 MBP MCFD2 MDFIC ME3 MECOM MED15 MED9 MEF2D MET METRNL METTL14 MGARP MGAT1 MGLL MGST1 MICAL2 MID1 MIDN MIER1 MIGA1 MITF MKNK2 MLLT1 MLPH MME MMP14 MMP19 MMP2 MMP7 MNT MOK MPG MRPL24 MRPL33 MRPS22 MRPS24 MRPS30 MRPS33 MSC MSL1 MSN MTAP MTCL1 MTCL2 MTHFD1L MTSS2 MUS81 MUSK MXRA7 MXRA8 MYC MYEOV MYF6 MYH3 MYH9 MYL12A MYL9 MYLK MYO1B MYO1D MYO1E MYOF MYOZ2 MYPN NAA20 NAALADL2 NAB2 NABP1 NAGLU NALCN NARS2 NAV1 NAV2 NAV3 NBEA NBPF3 NCOA7 NDST1 NDUFAF5 NDUFS8 NDUFV2 NEDD4 NEDD4L NEDD8 NEDD9 NEGR1 NEIL3 NEK6 NEK7 NEMP1 NF2 NFATC4 NFE2L1 NFE2L2 NFIC NFIL3 NFIX NFKBIA NFKBIZ NFYB NGF NHERF2 NIBAN2 NID1 NID2 NIPAL2 NKAIN2 NKX2-6 NLGN1 NLRC5 NMNAT2 NMT1 NNMT NOD1 NOP53 NOTCH2NLA NOTCH2NLB NOTCH2NLC NOX3 NPAS1 NPB NPC1 NPLOC4 NPR3 NPY2R NR1D1 NR2F2 NR3C1 NRDC NREP NRG1 NRIP1 NRP1 NRP2 NRXN3 NSMAF NT5E NTF3 NTM NUAK1 NUAK2 NUDT4B NUFIP1 NUMA1 OMG OPTC OR2S2 OSBPL3 OSBPL9 OSR2 OTOR OVCA2 OVCH1 OXCT1 OXTR P2RY6 P3H2 PADI2 PADI3 PAF1 PAGR1 PALLD PALM2AKAP2 PAMR1 PAPPA PARD3B PARVA PARVG PBX1 PCBP1 PCDH18 PCDHGC5 PCSK1 PCSK7 PDCD1LG2 PDE1A PDE1C PDE3A PDE4B PDE4DIP PDE7B PDGFC PDGFRA PDGFRB PDLIM1 PDLIM2 PDLIM5 PEAR1 PECAM1 PEDS1 PEDS1-UBE2V1 PGM1 PGRMC2 PHACTR2 PHF13 PHLDA1 PHLDA3 PHLDB1 PHLDB2 PHYHD1 PICALM PIEZO2 PIGV PIK3R1 PIM1 PKD2 PKIA PKIG PKM PLA2G15 PLAC9 PLAT PLAU PLB1 PLCB4 PLD1 PLEC PLEKHA2 PLEKHA5 PLEKHA6 PLEKHF1 PLEKHG2 PLEKHG7 PLEKHH3 PLEKHO2 PLIN2 PLOD2 PLXNA2 PLXNB2 PLXND1 PMFBP1 PMP22 PNKP PNMA2 PNPLA2 PNPT1 PNRC2 POLA2 POLI POLM POLR2L POMT2 POMZP3 POP1 POSTN POU2F2 PPARD PPARGC1A PPFIA2 PPFIBP1 PPFIBP2 PPM1H PPP1R12B PPP1R15A PPP1R18 PPP1R1C PPP2R1B PPP3R1 PPP4C PRCD PRDM1 PRELID2 PREP PRG4 PRIM2 PRKAR1A PRKD1 PROS1 PRR16 PRR5L PRRX1 PRSS12 PRSS23 PRUNE2 PSCA PSD3 PSG1 PSG11 PSG2 PSG5 PSG6 PSG7 PSMA5 PTBP1 PTCD2 PTGFR PTGIS PTGS1 PTK2 PTK7 PTP4A2 PTPA PTPN1 PTPN14 PTPRC PTPRG PTPRM PTPRO PTPRQ PTPRR PTTG1IP PTX3 PXDC1 PXDN PXN PYGB PYGO2 RAB3B RAB40A RAD1 RAD18 RAD21 RAD23B RAD51B RAF1 RAI1 RAI14 RALA RANBP3L RAPGEF1 RARA RARG RARRES1 RASA3 RASAL2 RASL11A RASSF1 RASSF8 RBM46 RBMS2 RBMS3 RBPMS RCAN1 RDH5 RECK RERE RFX2 RFX8 RGL2 RGMB RGS1 RGS3 RGS4 RHOBTB3 RHOF RIBC2 RIN1 RIN2 RIN3 RIPOR2 RND3 RNF144B RNF145 RNF181 RNF185 RNF217 RNF24 RNF41 ROCK2 ROR1 ROS1 RPEL1 RPL10 RPL22L1 RPL23A RPL26L1 RPS26 RPS6KA2 RRAS2 RREB1 RSRP1 RTKN2 RTN4 RTP1 RUBCNL RUNX1 RUNX1T1 RUNX2 RUSC2 RXFP1 RXFP2 S100A10 S100A11 S100A2 S100A3 S100A5 SACK1C SAE1 SAMD12 SAMD4A SAP30BP SAR1A SASH1 SATB2 SBF2 SBNO2 SCAF11 SCAND1 SCARB1 SCARB2 SCFD2 SCG2 SCHIP1 SCML4 SCN9A SDC4 SDCBP SDCCAG8 SEC14L1 SEC14L2 SEC22B SELPLG SEMA3F SEPTIN11 SEPTIN9 SERINC2 SERINC3 SERPINB2 SERPINB6 SERPINB7 SERPINE1 SERPINE2 SERPINH1 SERTAD1 SETD1B SETD5 SGIP1 SGK1 SH2B3 SH2D6 SH3GL1 SH3PXD2A SH3PXD2B SH3RF1 SHB SHC1 SHC3 SHISA4 SHISAL1 SHMT2 SHOX SIGLEC15 SIM1 SIPA1L1 SIPA1L3 SKI SKIDA1 SLA SLC10A6 SLC14A2 SLC16A3 SLC17A5 SLC1A5 SLC1A7 SLC20A2 SLC25A25 SLC25A37 SLC25A51 SLC2A1 SLC2A5 SLC35D4 SLC35F5 SLC38A11 SLC38A4 SLC39A10 SLC39A13 SLC40A1 SLC43A3 SLC4A3 SLC4A7 SLC5A12 SLC66A1 SLC7A11 SLC7A14 SLC8A1 SLC9A8 SLITRK1 SLX4IP SMAD3 SMAD6 SMAD7 SMG6 SMG9 SMIM14 SMIM18 SMIM3 SMIM31 SMTN SMURF1 SMURF2 SNAI2 SNRNP35 SNTB1 SNTB2 SNX33 SNX9 SOCS3 SOCS5 SOD2 SORT1 SOWAHB SOX4 SPAAR SPARC SPATA13 SPATA18 SPATA9 SPATS2L SPC24 SPCS3 SPECC1 SPECC1L SPEG SPIDR SPINT2 SPMIP3 SPOP SPP2 SPRED2 SPRY1 SPRY3 SPTBN1 SQOR SRC SREBF1 SRGAP1 SRGN SRP9 SRSF3 SSBP2 SSH1 ST3GAL1 ST8SIA1 ST8SIA4 STAM STARD13 STAT3 STAU2 STC2 STK17A STK38L STK40 STMND1 STN1 STOM STOML1 STOML2 STON1-GTF2A1L STPG4 STX10 STXBP5 SUGCT SULF1 SUSD1 SUSD2 SVEP1 SVIL SYNC SYNJ2 SYNPO SYNPO2 SYT14 SZRD1 TAF10 TAGLN2 TANGO6 TANK TARS1 TBC1D19 TBC1D2 TBC1D2B TBX15 TBX3 TBX5 TCEAL3 TCF4 TCIM TCP11 TEAD1 TENM2 TENT4B TENT5A TENT5B TES TEX2 TEX44 TFAP2A TFCP2L1 TFPI TG TGFBI TGFBR2 TGFBR3 TGIF1 TGM2 THADA THBS1 THOC6 THSD4 TIAM2 TIMP2 TIMP4 TINAGL1 TIPARP TIPE3 TKT TLL1 TLN1 TLR4 TM4SF20 TM4SF4 TMBIM1 TMC1 TMEM119 TMEM138 TMEM144 TMEM150A TMEM17 TMEM170B TMEM178B TMEM208 TMEM217 TMEM270 TMEM50A TMEM52B TMEM92 TMSB10 TMT1A TMTC1 TMTC3 TNC TNFAIP8 TNFRSF11B TNFRSF19 TNFRSF1A TNFSF18 TNIP1 TNIP3 TNRC18 TNS1 TNS2 TNS3 TNS4 TNXB TOM1L2 TP63 TPK1 TPM1 TPM2 TPM4 TPST1 TPX2 TRAF1 TRAF3IP2 TRAK1 TRAK2 TRAM2 TRAPPC3 TRIB2 TRIM55 TRIM8 TRIO TRNP1 TRPM3 TRPS1 TSC22D3 TSHZ1 TSPAN2 TSPAN5 TTC8 TUBB6 TUT7 TWIST1 TWIST2 TXN2 TXNIP TXNRD1 UACA UAP1 UBL3 UGCG UGDH UGP2 UGT1A6 UPP1 UQCC6 UQCRHL UTP25 UTRN UTS2B VAPA VASN VCAM1 VCAN VCL VDAC2 VEGFC VEZF1 VGLL3 VGLL4 VIM VIT VMP1 VPS53 VSIR VXN WBP1L WBP4 WDFY2 WDR1 WDR27 WDR75 WDR81 WEE1 WIPF1 WNT2 WNT2B WNT5A WWTR1 XPNPEP1 XPO6 XXYLT1 YAP1 YTHDC1 YWHAG ZBED11 ZBED2 ZBTB16 ZBTB17 ZBTB20 ZBTB38 ZC3H12A ZC3H4 ZC3H7A ZC3H7B ZCCHC14 ZCCHC24 ZDHHC7 ZFAND5 ZFHX3 ZFHX4 ZFP36 ZFP36L1 ZFP36L2 ZHX3 ZMIZ1 ZMYND8 ZNF217 ZNF280D ZNF281 ZNF365 ZNF366 ZNF385A ZNF395 ZNF41 ZNF423 ZNF438 ZNF532 ZNF580 ZNF608 ZNF668 ZNF860 ZNRD2 ZZZ3

Column: 41413_2023_267_MOESM11_ESM.xlsx-Sheet1-Unnamed_1
Caption: 1812 differentially expressed genes between the OB group and the NC group, among which 76**3**  Supplementary Table 3
Genes (15): AOX1 COL7A1 CORIN CSF1 CXCL1 DUSP23 HS3ST2 KRT7 MMP7 PLXNA2 RASL11A TIMP4 TMT1A TXNIP ZBTB16
